Source: Rummagene, which extracts columns of genes from supplementary tables. Genes are given as human symbols even where the study used another organism, and not in the table's order.

Genes (17): AHSA1, BAG2, CCT3, CCT4, HSP90AA1, HSPA1L, HSPA5, HSPA6, HSPA8, HSPD1, PDCD6, RCN1, RCN2, RCN3, RYBP, S100A7, SDF4
Column: pone.0104970.s001.xls-Sheet1-Table_S1
Caption: and Aggrescan server (http://bioinf.uab.es/aggrescan/) [28]. IUPRED and aggregation scores were normalized for protein length. **Table S1**  GRAVY, Instability, Unfoldability, Charge, IUPRED and Aggregation scores of proteins used in our analysis.(XLS)  Click here for additional data file

Paper: PMC4132023
